Gene lists read by software from the paper's tables and supplementary files (Rummagene). Names were converted to human gene symbols, whatever the organism studied; row order is not kept.

Genes (44): APP, BST2, C1S, CCL4, CCL5, CD40, CD58, CD82, CDKN1A, CEACAM6, CSF2, CTSS, DEFB4A, FYN, HLA-B, ICAM1, IDO1, IFNAR2, IL1A, IL1R2, IL1RN, IL23A, IL2RG, IRAK2, ITGA5, NFKB2, NOD2, PDCD1LG2, PLAU, PLAUR, POU2F2, PRDM1, PTAFR, S100A8, S100A9, SERPING1, SOCS1, SRC, STAT5A, TLR2, TNF, TNFAIP3, TNFRSF14, TRAF1
Column: DataSheet1.pdf-0-Unnamed_0

Genes (19): CASP2, CD164, CD46, CD59, CD9, CD99, CEBPB, CTNNB1, IFNGR1, IL4R, LGALS3, MALT1, MAP4K2, NFKBIA, NT5E, RELA, TBK1, TOLLIP, TRAF4
Column: DataSheet1.pdf-1-Unnamed_0

Paper: PMC13719334
